Paper: PMC12155757 (part 1 of 3)
Source: Rummagene, which extracts columns of genes from supplementary tables. Genes are given as human symbols even where the study used another organism, and not in the table's order.

Column: mmc1.xlsx-D03_vs_CTL_Day34-D03_vs_CTL_Day34
Genes (629): ABCC9, ABHD15, ACAP1, ACKR1, ACSS1, ADAM19, ADAM23, ADCY5, ADGRE2, ADGRG5, ADORA1, AGAP2, AIM2, AKAP5, AKNA, AKR1B1, AKR1C1, ALDOC, ALOX15, AMIGO3, ANGPTL8, ANKRD44, AOAH, AP1S2, AP2A2, APOBEC3F, APOBEC3G, APOBEC3H, APOL2, APOL6, ARHGAP15, ARHGAP25, ARHGAP30, ARHGAP45, ARHGAP9, ARHGDIB, ARHGEF2, ARHGEF6, ARL11, ARL4C, ARSJ, ATP2A3, AXDND1, B2M, B4GALNT4, BAG2, BANK1, BATF, BATF3, BCL2L11, BCL2L14, BIN2, BIRC3, BMF, BMPER, BTC, BTK, BTLA, BTN2A2, BTN3A1, BTN3A2, C1QA, C1QB, C1QC, CA4, CALB2, CALHM6, CAMK2N1, CAMK4, CARD11, CARMIL2, CASP10, CASP3, CAT, CBFA2T3, CCDC69, CCDC88B, CCDC88C, CCL11, CCL13, CCL17, CCL18, CCL22, CCL24, CCL26, CCL5, CCN2, CCND1, CCR2, CCR3, CCR4, CCR5, CCR7, CCSER1, CD19, CD2, CD200R1L, CD226, CD247, CD27, CD274, CD28, CD37, CD38, CD3D, CD3E, CD3G, CD48, CD5, CD52, CD6, CD69, CD7, CD74, CD79B, CD80, CD84, CD8A, CD96, CDC42SE2, CFP, CHDH, CHN2, CHST11, CHST13, CIITA, CISH, CLCN6, CLEC10A, CLEC2D, CLEC3B, CLEC9A, CLIC2, CLNK, CNPY3, COL17A1, COL21A1, COL6A5, COL6A6, CORO1A, CORO7, COTL1, CPVL, CR1, CR2, CRACR2A, CRACR2B, CREBL2, CRISPLD1, CRTAM, CSF1R, CSF2RB, CSK, CST7, CTLA4, CTSC, CTSH, CTSS, CTSW, CXCL10, CXCL11, CXCL16, CXCL9, CXCR3, CXCR4, CXCR6, CYRIA, CYSLTR1, CYSLTR2, CYTH1, CYTIP, DCANP1, DDAH1, DENND1B, DENND1C, DENND2D, DGAT2, DKK1, DKK3, DNASE1L3, DNER, DOCK2, DOCK8, DOK3, DPEP2, DPYD, DRAM2, DSE, DSEL, E2F7, ELMO1, EMP1, ENPP2, EOMES, EPX, ERAP1, ERAP2, ERVMER34-1, ETS1, ETV5, EVI2B, EVL, FASN, FCER1A, FCGR2B, FCMR, FCRL1, FCRL3, FCRLA, FERMT3, FFAR3, FGD2, FGD3, FGD4, FGFBP1, FGL2, FGR, FLI1, FLVCR2, FNBP1, FST, FUT7, FXN, FZD8, GAB2, GAB3, GALT, GATA1, GATA2, GBP2, GBP6, GCSAM, GDF10, GFI1, GIMAP1, GIMAP4, GIMAP6, GIMAP7, GIMAP8, GLB1L3, GMIP, GNLY, GPAM, GPR132, GPR141, GPR155, GPR171, GPR174, GPR18, GPR34, GPR35, GPR55, GPR82, GPSM3, GRAMD1B, GRAP2, GRB2, GREM1, GREM2, GRK3, GSDME, GSTA4, GUCY1A1, GUCY1B1, GZMA, GZMB, GZMH, GZMK, HAVCR2, HCST, HDC, HPS3, HRH1, HSD17B6, HSH2D, HSPA12A, HVCN1, ICAM2, ICAM3, ICOS, IDO1, IFFO1, IFNG, IGFBP3, IGFBPL1, IGFLR1, IKZF1, IKZF3, IL10, IL10RA, IL12RB1, IL13, IL13RA2, IL17RB, IL18BP, IL18R1, IL21, IL21R, IL27RA, IL2RA, IL2RB, IL2RG, IL4I1, INPP4B, INPP5D, INSL4, IPCEF1, IQGAP2, IRAG2, IRF1, IRF4, IRF5, IRF8, ITGA4, ITGAL, ITGB7, ITK, JAK3, JAKMIP1, JCHAIN, KCNC4, KCTD15, KIF21B, KLHL6, KLRB1, KLRC1, KLRD1, KLRF1, KLRG1, KLRK1, KMO, KRT18, L1CAM, LAG3, LAMB1, LAMP3, LAT, LAT2, LAX1, LCP2, LFNG, LGALS9, LILRA4, LILRB4, LIMD2, LITAF, LOXHD1, LPL, LRRC8E, LRRN4CL, LTB, LY9, LYL1, LYZ, MAFF, MAN2B1, MAP4K1, MARCHF1, MARK1, MATN3, MCTP1, MECOM, MED12L, MEOX1, MFSD12, MMP25, MPEG1, MPP3, MS4A1, MSL3, MTCL1, MTMR7, MZB1, NAAA, NABP1, NCF1, NCF2, NCR1, NFAM1, NFE2, NHLRC3, NID1, NINJ1, NKG7, NKX1-2, NLRC3, NR1H3, NRROS, NRTN, NSG1, NT5E, NTM, NTRK1, NUB1, NUP210, OAZ3, OXER1, P2RY10, P2RY12, P2RY13, PARP11, PARP15, PARP8, PARVG, PC, PCDH17, PCDHGB1, PDCD1LG2, PDGFB, PDGFD, PEG10, PENK, PHEX, PID1, PIK3R5, PIM2, PITPNM1, PLAAT4, PLAC8, PLCB2, PLCG2, PLD4, PLEKHA2, PLEKHO2, PLXNC1, PLXND1, POSTN, POU2AF1, PPM1J, PPM1M, PRAM1, PRCP, PREX1, PRF1, PRKCB, PRRX1, PRSS57, PSD4, PSMB10, PSMB8, PSMB9, PSME1, PTAFR, PTPN1, PTPN2, PTPN22, PTPN5, PTPN6, PTPN7, PTPRC, PTPRCAP, PTPRE, PTX3, PVRIG, PYHIN1, RAB37, RAC2, RAD9B, RAMP1, RAP1GAP2, RAPGEF1, RASAL3, RASGRP1, RASGRP2, RASGRP4, RASSF2, RASSF5, RBMS3, RCSD1, RGS9, RHOF, RHOH, RILPL2, RIPOR2, RND3, RNF112, RNF13, RNF43, RPS6KA5, RTKN, RUNX3, S100B, S1PR4, SAMD3, SAMSN1, SASH3, SATB1, SCARF1, SCD, SCIMP, SCML4, SDC3, SECTM1, SELL, SELP, SELPLG, SEMA4A, SEMA4D, SEMA7A, SEPTIN1, SEPTIN6, SERPINB10, SERPINB9, SFMBT2, SH2B3, SH2D1A, SH2D1B, SH2D2A, SIPA1, SIRAL2, SIT1, SKAP1, SLA, SLA2, SLAMF1, SLAMF6, SLAMF7, SLC12A7, SLC1A3, SLC27A2, SLC2A6, SLC38A6, SLC43A2, SLC46A3, SLC5A9, SLC7A8, SLC8A1, SLCO2B1, SLFN12L, SMAP2, SMPDL3A, SNX20, SNX22, SOCS1, SORL1, SP140, SPN, SPOCK2, SPRY1, SPRY2, SRGN, SSH2, ST6GAL1, STAP1, STARD13, STARD8, STAT2, STAT4, STK10, SUCNR1, SUSD1, SVEP1, SYK, SYNGR2, TAF4B, TAGAP, TAL1, TAP1, TAPBPL, TBC1D10C, TBX21, TCEAL7, TESPA1, TGM2, THBS2, THEMIS, TIGIT, TLR10, TM4SF19, TMC8, TMEM140, TMEM156, TMEM176A, TMEM176B, TMEM37, TMT1A, TNFAIP8, TNFRSF10B, TNFRSF14, TNFRSF18, TNFRSF1B, TNFRSF4, TNFSF10, TNFSF13, TNFSF13B, TNIK, TNXB, TOX, TP53I13, TRAF1, TRAF3IP3, TREML2, TRERF1, TRIM2, TRIM38, TRPV2, TSPAN32, TSPAN33, TSPOAP1, TTC9, TUT7, UBASH3A, UBD, UBE2L6, UNC13D, USP44, VAMP5, VGLL3, VSTM1, WARS1, WAS, WASF3, WDFY4, WIPF1, WNK3, WNT2, XCL1, XCR1, XK, ZBP1, ZBTB32, ZBTB46, ZC3H12D, ZNF101, ZNF267, ZNF317, ZNF366, ZNF831, ZRSR2

Column: mmc1.xlsx-D10_vs_CTL_Day34-D10_vs_CTL_Day34
Genes (440): ACAP1, ADAM19, ADAM23, ADAP1, ADGRG5, ADRA1A, AGAP2, AJUBA, AKAP5, AKNA, AKR1B1, AKR1C1, ALDH1A2, ALOX15, AMIGO2, AMIGO3, ANKRD44, AOAH, AP2A2, APOBEC3F, APOBEC3G, APOBEC3H, ARHGAP15, ARHGAP25, ARHGAP45, ARHGDIB, ARHGEF6, ARID5A, ATP2A3, AWAT1, AXDND1, B2M, BANK1, BATF3, BCL2L15, BEX3, BIRC3, BMPER, BTLA, BTN2A2, BTN3A1, BTN3A2, C1QB, C1QC, C1QTNF6, CA4, CALHM6, CAMK2N1, CAMK4, CARD11, CASP3, CBFA2T3, CCDC69, CCL11, CCL13, CCL17, CCL18, CCL22, CCL26, CCL5, CCND1, CCR3, CCR4, CCR5, CD2, CD200R1L, CD247, CD27, CD274, CD28, CD300LF, CD33, CD37, CD38, CD3D, CD3E, CD3G, CD40, CD5, CD52, CD6, CD7, CD74, CD80, CD84, CD8A, CD96, CHDH, CHN2, CHST11, CIITA, CISH, CKB, CLEC10A, CLEC2D, CLEC4C, CLEC9A, CLIC2, CLU, COL21A1, COL4A5, COL6A5, COL6A6, CORO1A, CORO7, CPA3, CPVL, CR1, CR2, CRACR2B, CRIP1, CSF2RB, CST7, CTLA4, CTSC, CTSS, CTSW, CXCL9, CXCR4, CXCR6, CYTIP, DENND1B, DENND1C, DGAT2, DHCR24, DKK1, DKK3, DOCK8, DOK2, DPEP2, DPYD, DSE, DZIP1, EBP, EFNB2, ELMO1, ELOVL3, ELOVL6, ENPP2, EOMES, EPX, ERAP1, ERVMER34-1, ETS1, EVI2B, EVL, EXOC3L4, F5, FASN, FCER1A, FCMR, FCRL3, FERMT3, FFAR3, FGD2, FGD3, FGD4, FGFBP1, FGL2, FLI1, FLVCR2, FNBP1, FOXC1, FST, GATA1, GATA2, GCSAML, GFI1, GIMAP7, GJD3, GK5, GNLY, GPAM, GPR132, GPR141, GPR155, GPR171, GPR174, GPR34, GPR35, GPR82, GPSM3, GPT, GRAMD1B, GRAP2, GRK3, GUCY1A1, GUCY1B1, GZMA, GZMB, GZMH, GZMK, HCST, HDC, HHIPL1, HMGA2, HMGCR, HMGCS1, HRH1, HSD17B13, HSH2D, HVCN1, ICAM1, ICAM3, ICOS, IDO1, IFITM1, IKZF1, IKZF3, IL13, IL13RA2, IL17RB, IL18BP, IL21, IL27RA, IL2RA, IL2RB, IL2RG, IL4I1, INPP5D, IPCEF1, IRAG2, IRF8, ITGAL, ITGB7, ITK, JAK3, JAKMIP1, JCHAIN, KCTD15, KIF21B, KIF3C, KLHL6, KLRB1, KLRC1, KLRD1, KLRK1, KMO, KRT79, LAG3, LAMP3, LAT, LAT2, LAX1, LGALS3BP, LIMD2, LTB, LY9, LYZ, MAN1A1, MAP1S, MAP4K1, MARVELD2, MDK, MECR, MEIOB, MEOX1, MFSD12, MMP25, MMP9, MOB3A, MPP3, MSMO1, MYEOV, MZB1, NABP1, NAV3, NCF1, NCF2, NCR1, NCS1, NFAM1, NHLRC3, NINJ1, NKG7, NLRC3, NLRC4, NR1H3, NRROS, NTRK1, NUB1, NUP210, OXER1, P2RY10, P2RY13, PARVG, PC, PCDH18, PCDHGB3, PDCD1LG2, PDGFB, PEG10, PEX11A, PID1, PIK3R5, PIK3R6, PIM2, PITPNM1, PLA2G2D, PLAAT4, PLCB2, PLCG2, PLEKHO1, PNLIPRP3, PPM1M, PRAM1, PRF1, PRKCB, PRKCQ, PSD4, PTAFR, PTGFR, PTPN1, PTPN22, PTPN5, PTPN7, PTPRC, PTPRCAP, PTPRE, PYHIN1, RAB37, RAB44, RAC2, RAMP1, RASAL3, RASGRP1, RASL10B, RASSF2, RASSF5, RCSD1, RGS13, RHOF, RHOH, RILPL2, RIPOR2, RNASEL, RNF166, RRP9, RTKN, RUNX3, S100B, S1PR4, SAMSN1, SASH3, SCARF1, SCD, SCIMP, SCML4, SDC3, SELP, SELPLG, SEMA4A, SEMA4D, SEPTIN1, SEPTIN6, SERPINA1, SERPINB9, SERPIND1, SH2D1A, SH2D1B, SH2D2A, SH3TC1, SH3TC2, SIGLEC6, SIPA1, SIT1, SKAP1, SLA, SLA2, SLAMF1, SLAMF6, SLAMF7, SLC16A7, SLC25A48, SLC27A2, SLC2A6, SLC43A2, SLC46A3, SLC5A9, SLFN12L, SMAP2, SMPDL3A, SOCS1, SORL1, SP140, SPN, SPOCK2, SRGN, SSH2, ST3GAL1, ST6GAL1, STAP1, STARD8, STAT4, STK10, SUCNR1, SUSD1, SYNGR2, TAGAP, TARM1, TBC1D10C, TBXAS1, TCEAL7, TGM2, THEMIS, TIGIT, TM4SF19, TMC8, TMEM120A, TMEM156, TMEM176A, TMEM176B, TMEM35B, TNFRSF18, TNFRSF4, TNFSF13, TNIK, TRAF1, TRAF3IP3, TREML2, TRPV2, TSPAN6, TSPOAP1, UBASH3A, UBD, UNC13D, VOPP1, VSTM1, WARS1, WDFY4, WNT2, XCR1, XK, ZBP1, ZBTB32, ZBTB46, ZNF267, ZNF317, ZNF831, ZRSR2

Column: mmc1.xlsx-D30_vs_CTL_Day34-D30_vs_CTL_Day34
Genes (1499): AADACL3, ABCA3, ABCA8, ABHD12B, ABHD15, ABHD5, ABI3, ABI3BP, ABLIM3, ACACA, ACACB, ACAP1, ACAT2, ACER2, ACKR3, ACP2, ACSBG1, ACSM3, ACSS1, ACTB, ACTG2, ACTN3, ACTR3, ADA, ADAM19, ADAM23, ADAM28, ADAMTS13, ADAMTS18, ADAMTS5, ADAMTSL3, ADAP1, ADCY5, ADCY7, ADGRA3, ADGRE1, ADGRE2, ADGRE5, ADGRG5, ADGRL3, ADORA1, ADORA2A, ADRA1A, ADRA2C, ADRB1, AFDN, AGAP2, AIF1, AIM2, AJUBA, AKAP5, AKNA, AKR1B1, AKR1C1, ALDH1A2, ALOX15, ALOX5, AMIGO2, AMIGO3, ANGPTL7, ANKRD44, ANKS1B, ANO1, ANOS1, ANTXR2, ANXA11, ANXA6, AOAH, AP1M1, AP1S2, AP2A2, AP2M1, AP2S1, AP3B2, APOBEC3A, APOBEC3C, APOBEC3F, APOBEC3G, APOBEC3H, APOBR, APOC1, APOL2, APOL4, APOL6, ARFGEF3, ARHGAP15, ARHGAP17, ARHGAP18, ARHGAP25, ARHGAP26, ARHGAP30, ARHGAP31, ARHGAP4, ARHGAP45, ARHGAP9, ARHGDIB, ARHGEF2, ARHGEF4, ARHGEF6, ARID5A, ARL11, ARL4C, ARL8A, ARPC1B, ARPC3, ARPC5, ARRB2, ARSB, ASAP1, ASTN1, ASTN2, ATG9B, ATOSA, ATP13A4, ATP13A5, ATP2A3, ATP6V0C, ATP6V1E2, AXDND1, B2M, B4GALNT3, B4GALNT4, BAG2, BAMBI, BANK1, BARX2, BATF, BATF3, BCL2A1, BCL2L11, BCL2L14, BCL2L15, BEND3, BEX4, BHLHE40, BHMT, BID, BIN2, BIRC3, BMP2, BMP4, BMP7, BMPER, BNC2, BRI3, BRINP2, BST2, BTK, BTLA, BTN2A2, BTN3A1, BTN3A2, C1GALT1, C1QA, C1QB, C1QC, C1QTNF6, C1S, C2, C2CD2, C2CD2L, C3AR1, C5AR1, C5AR2, CA4, CA6, CABP5, CACNA2D3, CADPS, CALB2, CALHM5, CALHM6, CAMK2N1, CAMK4, CAMTA2, CAPN12, CAPN8, CAPS2, CARD11, CARD9, CARMIL2, CASP10, CASP3, CASP7, CASP8, CASS4, CAT, CAV2, CBFA2T3, CBLN1, CBX2, CBX6, CCBE1, CCDC141, CCDC85C, CCDC88A, CCDC88B, CCDC88C, CCL11, CCL13, CCL17, CCL18, CCL19, CCL22, CCL26, CCL5, CCND1, CCND3, CCR1, CCR2, CCR3, CCR4, CCR5, CCR7, CCRL2, CCSER1, CD163, CD180, CD19, CD2, CD200R1, CD200R1L, CD22, CD226, CD244, CD247, CD27, CD274, CD28, CD300A, CD300LF, CD33, CD37, CD38, CD3D, CD3E, CD3G, CD4, CD40, CD40LG, CD47, CD48, CD5, CD52, CD53, CD6, CD69, CD7, CD74, CD79B, CD80, CD83, CD84, CD86, CD8A, CD8B, CD96, CDC25B, CDC42BPG, CDC42SE2, CDH11, CDH17, CDK15, CDK2AP2, CDKN2B, CDS1, CELSR1, CEP170, CERS4, CFAP44, CFAP69, CFP, CGAS, CHAC1, CHDH, CHI3L1, CHMP4C, CHN2, CHRNA9, CHST11, CHST13, CIAO2A, CIDEA, CIDEC, CIITA, CIMAP1B, CISH, CKB, CLCN6, CLDN1, CLEC10A, CLEC2D, CLEC3B, CLEC4C, CLEC6A, CLEC7A, CLEC9A, CLIC2, CLIC6, CLSTN2, CLU, CMKLR1, CMTM7, CNN1, CNN2, CNPY3, CNPY4, CNR2, CNTN4, COCH, COL16A1, COL21A1, COL4A5, COL4A6, COL6A1, COL6A2, COL6A5, COL6A6, COLGALT1, COMP, CORO1A, CORO7, COTL1, CPE, CPM, CPVL, CPXM1, CR1, CR2, CRABP1, CRACDL, CRACR2A, CRACR2B, CRAT, CRIP1, CRTAM, CRYBG2, CSF1R, CSF2RB, CSK, CST3, CST6, CST7, CTLA4, CTNND2, CTSA, CTSC, CTSH, CTSL, CTSS, CTSW, CTSZ, CXCL10, CXCL11, CXCL16, CXCL9, CXCR3, CXCR4, CXCR6, CXXC4, CYRIB, CYSLTR1, CYSLTR2, CYTH1, CYTH4, CYTIP, CYTL1, DACH1, DACT1, DAPK1, DAPL1, DCANP1, DCC, DCLRE1B, DDX60, DDX60L, DENND1A, DENND1B, DENND1C, DENND3, DENND4A, DENND4B, DGAT2, DHCR24, DHRS9, DIAPH1, DKK1, DKK3, DMBT1, DMXL2, DNAJA4, DNAJC6, DNASE1L2, DNASE1L3, DOCK10, DOCK11, DOCK2, DOCK3, DOCK8, DOK2, DOK3, DPEP2, DPYD, DPYS, DSE, DSG2, DSG4, DTX3L, DUSP14, DUSP8, DYNLT2, DZIP1, EBI3, EBP, EDA, EDN3, EFHD2, EFNA5, EFNB2, EFR3B, EHBP1L1, ELF4, ELMO1, ELN, ELOVL3, ELOVL4, ELOVL6, EMILIN2, ENC1, ENG, ENGASE, ENPP2, EOMES, EPB41L4B, EPCAM, EPX, ERAP1, ERAP2, ERBB3, ERC2, ERO1B, ETS1, ETV5, ETV6, ETV7, EVI2A, EVI2B, EVL, EXOC3L4, EXPH5, F13A1, F2RL1, F5, FA2H, FAABTP, FABP9, FAM169A, FAM20A, FAM234B, FAM78A, FAR2, FAS, FASLG, FASN, FAT3, FBXL13, FBXO6, FCER1A, FCER1G, FCGR2B, FCGRT, FCMR, FCRL1, FCRL3, FCRLA, FERMT3, FFAR3, FGD2, FGD3, FGD4, FGF1, FGF12, FGF18, FGFR2, FGL2, FGR, FIBIN, FLG2, FLI1, FLOT1, FLRT3, FLVCR2, FMNL1, FNBP1, FNDC4, FOXO3, FREM1, FRK, FST, FSTL4, FTL, FUT1, FUT7, FXYD5, FYB1, FZD3, FZD7, FZD8, G6PD, GAB2, GAB3, GALNT15, GALNT3, GALNT7, GAN, GAPT, GATA1, GATA2, GBP2, GBP6, GCNT1, GCNT2, GCSAM, GCSAML, GFI1, GGACT, GGT6, GHR, GIMAP1, GIMAP2, GIMAP4, GIMAP6, GIMAP7, GIMAP8, GIT2, GJA1, GJD3, GK5, GLA, GLB1L2, GLB1L3, GLDC, GLDN, GLIPR2, GLRX, GMFG, GMIP, GNA13, GNA15, GNAI2, GNG10, GNG2, GNLY, GNS, GPAM, GPC1, GPD1, GPER1, GPIHBP1, GPLD1, GPR132, GPR141, GPR143, GPR156, GPR171, GPR174, GPR18, GPR183, GPR33, GPR34, GPR35, GPR55, GPR65, GPR68, GPR82, GPR84, GPR87, GPRC5D, GPRIN3, GPSM3, GRAMD1B, GRAMD1C, GRAP2, GRB2, GRB7, GREM2, GRHL1, GRIP1, GRK3, GRK6, GRN, GSAP, GSDMD, GTF2IRD1, GUCY1B1, GYPC, GZMA, GZMB, GZMH, GZMK, HAAO, HACD2, HAPLN3, HAVCR2, HCK, HCLS1, HCST, HDC, HEPH, HHEX, HHIP, HHIPL1, HIP1R, HK3, HLX, HMGCR, HMGCS1, HOXA2, HOXC13, HP, HPCAL1, HPS3, HRH1, HRH2, HSD17B13, HSD17B6, HSH2D, HSPA2, HVCN1, ICAM1, ICAM3, ICOS, ID4, IDO1, IFFO1, IFI30, IFI35, IFITM1, IFITM10, IFNAR2, IFNE, IFNG, IFNGR1, IFRD1, IFT56, IGF2BP3, IGFBP4, IGFLR1, IGSF6, IGSF9, IKZF1, IKZF3, IL10, IL10RA, IL10RB, IL12RB1, IL13, IL13RA2, IL15, IL15RA, IL17RA, IL17RB, IL18BP, IL18R1, IL18RAP, IL21, IL21R, IL27RA, IL2RA, IL2RB, IL2RG, IL33R, IL4I1, IL4R, IL6R, IL7R, INPP4B, INPP5D, INSL4, INTU, IPCEF1, IQGAP2, IQSEC1, IRAG2, IRF1, IRF2, IRF5, IRF7, IRF8, IRF9, IRX1, ISG20, ITGA4, ITGAL, ITGAM, ITGAX, ITGB2, ITGB7, ITGBL1, ITIH3, ITK, JAK2, JAK3, JAKMIP1, JCHAIN, KANK1, KCNA3, KCNAB2, KCNB1, KCNB2, KCNH3, KCNK2, KCNQ1, KCTD15, KDF1, KDSR, KIAA0319, KIAA2012, KIF21A, KIF21B, KIF5C, KIFC2, KLC3, KLF2, KLHL23, KLHL6, KLRB1, KLRC1, KLRD1, KLRF1, KLRF2, KLRG1, KLRK1, KMO, KRT18, KRT25, KRT26, KRT27, KRT28, KRT32, KRT33A, KRT33B, KRT34, KRT35, KRT36, KRT39, KRT40, KRT71, KRT72, KRT74, KRT75, KRT79, KYNU, LACTB, LAG3, LAMA2, LAMB1, LAMP3, LAPTM5, LARGE2, LAT, LAT2, LAX1, LCA5L, LCP1, LCP2, LCTL, LEP, LEPR, LGALS3BP, LGALS9, LGR4, LILRA4, LIMD2, LIME1, LIN7A, LIPH, LITAF, LMAN1L, LMO1, LNX1, LONRF2, LPL, LPXN, LRATD1, LRATD2, LRP6, LRRC25, LRRC8C, LRRN1, LRRN3, LSMEM1, LSP1, LTB, LTF, LY9, LY96, LYL1, LYN, LYPD6, LYZ, LZTS1, MAFB, MAN1A1, MAN1C1, MAN2B1, MAP1B, MAP1S, MAP3K14, MAP3K8, MAP4K1, MAP7, MAP7D1, MAPK4, MARCHF1, MARCHF2, MARCKS, MARVELD2, MARVELD3, MATK, MAX, MC5R, MCAM, MCTP1, MDGA1, ME2, MECR, MFNG, MFSD12, MGAT1, MGLL, MGP, MICAL3, MIPOL1, MKX, MMP12, MMP21, MMP25, MMP9, MNDA, MOB1A, MOB3A, MOGAT2, MORN4, MPC1, MPEG1, MPP1, MPP3, MPV17, MRC1, MREG, MS4A1, MSL3, MSMO1, MSN, MSRB1, MST1, MTHFD2, MTHFR, MTMR7, MTURN, MUC20, MVP, MYADM, MYD88, MYH11, MYH14, MYH15, MYLK, MYO1G, MYO5C, MYO9B, MZB1, N4BP1, NAAA, NABP1, NAGA, NALCN, NAV2, NAV3, NCF1, NCF2, NCF4, NCKAP1L, NCR1, NCSTN, NDNF, NECAP2, NECTIN4, NEO1, NEXMIF, NFAM1, NFE2, NFKB2, NFKBID, NFKBIE, NGEF, NHERF1, NHLRC3, NHS, NIBAN3, NINJ1, NINJ2, NINL, NIPAL1, NKG7, NKPD1, NLRC3, NLRC5, NLRP3, NMI, NOD2, NR1H3, NRROS, NRXN3, NSG1, NTF4, NTNG1, NTRK1, NUAK1, NUB1, NUDT10, NUDT11, NUDT4, NUP210, NUPR2, NXT2, OAZ3, OBSL1, OCLN, OGN, OLFM2, OPLAH, OSBPL11, OTUB2, OTULINL, OXER1, P2RY10, P2RY11, P2RY12, P2RY13, P2RY14, PABPC1L, PADI1, PADI3, PALD1, PANK1, PARD3B, PARD6B, PARP11, PARP12, PARP14, PARP3, PARP8, PARP9, PARVG, PATL1, PAWR, PC, PCDH18, PCDH20, PCDHB14, PCDHB16, PCDHB3, PCDHB4, PCDHB5, PCDHB6, PCDHB8, PCDHGB1, PCP2, PCP4L1, PDCD1, PDCD1LG2, PDE4A, PDE4B, PDE5A, PDGFB, PDIA5, PDXK, PDZD2, PDZK1, PDZRN3, PEG10, PEG3, PEX11A, PFN1, PGAP6, PHEX, PID1, PIK3AP1, PIK3C2G, PIK3CG, PIK3R5, PIK3R6, PIM1, PIM2, PINLYP, PIP4K2A, PIP5K1C, PITPNA, PITPNM1, PITPNM3, PKHD1, PLA2G2D, PLA2G4C, PLA2R1, PLAAT4, PLAC8, PLAUR, PLB1, PLCB2, PLCB4, PLCE1, PLCG2, PLCH1, PLCL2, PLD4, PLD5, PLEK, PLEKHG1, PLEKHG2, PLEKHH1, PLEKHO1, PLEKHO2, PLIN1, PLOD3, PLTP, PLXNB1, PLXND1, PMEL, PMP2, PNLIPRP1, PNLIPRP3, PNMA8A, PNOC, PNPLA3, PNPLA5, POSTN, POU2AF1, POU2F2, PPEF1, PPM1J, PPM1L, PPM1M, PPP1R18, PPP1R2, PPP1R9B, PPP2R1B, PPP4R4, PRAM1, PRCP, PREX1, PRF1, PRICKLE1, PRKCB, PRKCD, PRKCQ, PRLR, PROM2, PRR13, PRR9, PRSS12, PRSS57, PRTG, PSD4, PSENEN, PSMB10, PSMB8, PSMB9, PSME1, PSME2, PSTPIP1, PSTPIP2, PTAFR, PTCHD1, PTGDR2, PTGFR, PTGIR, PTHLH, PTN, PTPN1, PTPN14, PTPN18, PTPN2, PTPN22, PTPN5, PTPN6, PTPN7, PTPRC, PTPRCAP, PTPRE, PUDP, PVRIG, PYHIN1, RAB20, RAB31, RAB37, RAB39A, RAB3B, RAB3IL1, RAB43, RAB44, RAB4B, RAC2, RALGDS, RAMP1, RAP1B, RAP1GAP, RAP1GAP2, RAPGEF1, RAPGEF3, RARA, RASA3, RASA4B, RASAL3, RASEF, RASGRP1, RASGRP2, RASGRP4, RASL10B, RASL12, RASSF2, RASSF4, RASSF5, RBM47, RBPJ, RCSD1, RELB, RELN, RELT, RFTN1, RGL1, RGS18, RGS19, RHBDF2, RHOF, RHOG, RHOH, RIIAD1, RILPL2, RIMKLB, RIN3, RINL, RIPK3, RIPOR1, RIPOR2, RNASE6, RNASEL, RND3, RNF114, RNF13, RNF130, RNF149, RNF19B, RNF213, RNF43, RPS6KA1, RPS6KA6, RTKN, RTKN2, RTL5, RTP4, RUNX3, RYR3, S100A11, S100A3, S100A4, S100B, S100P, S1PR4, SAA1, SAMD3, SAMD9L, SAMHD1, SAMSN1, SASH1, SASH3, SBNO2, SCAMP2, SCAND3, SCARF1, SCD, SCIMP, SCML2, SCML4, SCN7A, SDC3, SDR16C5, SECTM1, SELL, SELP, SELPLG, SEMA4A, SEMA4D, SEMA6D, SEPTIN1, SEPTIN6, SERINC2, SERPINA1, SERPINB1, SERPINB13, SERPINB9, SFMBT2, SGK2, SGSH, SH2B2, SH2B3, SH2D1A, SH2D1B, SH2D2A, SH3GL3, SH3TC1, SH3TC2, SHISA2, SHKBP1, SHROOM2, SIGLEC1, SIGLEC11, SIGLEC6, SIGLEC9, SIPA1, SIRAL2, SIT1, SKAP1, SLA, SLA2, SLAIN1, SLAMF1, SLAMF6, SLAMF7, SLAMF8, SLC12A7, SLC15A3, SLC16A3, SLC16A7, SLC16A9, SLC17A9, SLC1A3, SLC24A2, SLC24A5, SLC25A33, SLC25A48, SLC27A2, SLC2A6, SLC35F1, SLC36A1, SLC38A12, SLC38A6, SLC39A10, SLC40A1, SLC43A2, SLC44A3, SLC46A3, SLC4A3, SLC5A9, SLC7A7, SLC8A1, SLC8B1, SLC9A2, SLC9A7, SLC9A9, SLCO2B1, SLFN12L, SLFNL1, SLX1A, SMAD7, SMAP2, SNX1, SNX20, SNX5, SNX8, SOAT1, SOCS1, SORBS1, SORD, SORL1, SOWAHC, SOX21, SOX4, SP100, SP110, SP140, SP140L, SP6, SPI1, SPN, SPOCK2, SPTBN2, SPTBN5, SRGN, SSH2, ST3GAL1, ST6GAL1, ST6GALNAC4, ST8SIA4, STAMBPL1, STAP1, STARD13, STARD8, STAT1, STAT2, STAT4, STING1, STK10, STK4, STOX2, SUCNR1, SUSD1, SUSD4, SVEP1, SYDE2, SYK, SYNGR1, SYNGR2, SYTL3, SYTL5, TACSTD2, TAF4B, TAGAP, TAGLN3, TAP1, TAP2, TAPBP, TAPBPL, TARM1, TBC1D10C, TBC1D2, TBC1D9, TBX21, TBXAS1, TCEAL7, TCIRG1, TDRD5, TESPA1, TFAP4, TFEC, TGFB1, TGFB2, TGFBI, TGM2, TGM6, THEMIS, THEMIS2, THRB, THRSP, THY1, TICAM2, TIGIT, TIMP1, TIPE2, TJP2, TLCD4, TLNRD1, TLR1, TLR10, TLR2, TLR4, TLR6, TLR8, TM4SF19, TM6SF1, TM7SF2, TMC8, TMEM106A, TMEM120A, TMEM132B, TMEM140, TMEM150B, TMEM156, TMEM17, TMEM176A, TMEM176B, TMEM178B, TMEM236, TMEM35A, TMEM35B, TMEM37, TMPRSS2, TMSB4X, TNC, TNFAIP2, TNFAIP6, TNFAIP8, TNFRSF10A, TNFRSF14, TNFRSF18, TNFRSF1B, TNFRSF21, TNFRSF4, TNFRSF6B, TNFRSF9, TNFSF11, TNFSF13, TNFSF13B, TNFSF14, TNIK, TNIP2, TNN, TNS3, TOR4A, TOX, TPD52L1, TPK1, TPP1, TRAF1, TRAF3IP3, TRAF5, TRANK1, TREML1, TREML2, TRERF1, TREX1, TRHDE, TRIM14, TRIM2, TRIM22, TRIM25, TRIM35, TRIM36, TRIM38, TRNP1, TRPM1, TRPV2, TRPV6, TSPAN11, TSPAN12, TSPAN32, TSPAN33, TSPAN6, TSPOAP1, TTC16, TTYH3, TUB, TUFT1, TUT7, TWIST2, TYMP, TYROBP, UAP1, UBA7, UBASH3A, UBD, UBE2F, UBE2L6, UCP2, UNC13D, UNC93B1, UPK3A, VAMP5, VASP, VAV1, VCAM1, VILL, VIT, VOPP1, VSTM1, VWA2, WARS1, WAS, WASF3, WDFY4, WIF1, WIPF1, WNK3, WNT2, WNT3, WNT5A, XCL1, XCR1, XDH, XG, XK, XKRX, XRRA1, ZBP1, ZBTB32, ZBTB46, ZC3H12D, ZEB2, ZFP28, ZMAT4, ZNF177, ZNF267, ZNF287, ZNF366, ZNF470, ZNF502, ZNF607, ZNF667, ZNF672, ZNF677, ZNF704, ZNF831, ZNF850, ZNFX1, ZNRF3, ZRSR2, ZSCAN31, ZYX

Column: mmc1.xlsx-D100_vs_CTL_Day34-D100_vs_CTL_Day34
Genes (876): AADACL3, ABCA12, ABCA3, ABCA7, ABCD1, ABHD5, ACACA, ACAP1, ACAT2, ACSBG1, ACSM3, ACSS1, ACTN3, ADA, ADAM19, ADAM23, ADAMTS6, ADAP1, ADAR, ADCY7, ADGRE1, ADGRE2, ADGRE5, ADGRG5, ADORA2A, ADTRP, AGAP2, AIM2, AKAP5, AKNA, AKR1B1, AKR1C1, ALDH1A2, ALDH3A1, ALOX15, ALOX5, AMIGO2, AMIGO3, ANKRD44, AOAH, AP1S2, AP2A2, APOBEC3A, APOBEC3C, APOBEC3F, APOBEC3G, APOBEC3H, APOBR, APOC1, APOL2, APOL4, APOL6, ARHGAP15, ARHGAP25, ARHGAP26, ARHGAP30, ARHGAP31, ARHGAP4, ARHGAP45, ARHGAP9, ARHGDIB, ARHGEF2, ARHGEF6, ARID5A, ARL4C, ASAP1, ASTN2, ATP13A5, ATP2A3, AWAT1, AWAT2, AXDND1, B2M, B4GALNT4, BAG2, BANK1, BATF3, BCL2L14, BCL2L15, BIN2, BIRC3, BMPER, BRI3BP, BST2, BTC, BTK, BTLA, BTN2A2, BTN3A1, BTN3A2, C1QA, C1QB, C1QC, C2CD2L, CA4, CA6, CABP5, CALB2, CALHM5, CALHM6, CAMK2N1, CAMK4, CAMTA2, CARD11, CARMIL2, CASP10, CASS4, CAV1, CBFA2T3, CCDC69, CCDC85A, CCDC88B, CCDC88C, CCL11, CCL13, CCL17, CCL18, CCL19, CCL22, CCL24, CCL26, CCL5, CCN2, CCND1, CCND3, CCR2, CCR3, CCR4, CCR5, CCR7, CCR8, CCSER1, CD109, CD19, CD2, CD200R1, CD200R1L, CD22, CD226, CD247, CD27, CD274, CD28, CD300LF, CD33, CD37, CD38, CD3D, CD3E, CD3G, CD40, CD40LG, CD48, CD5, CD52, CD53, CD6, CD69, CD7, CD74, CD79A, CD79B, CD80, CD84, CD8A, CD96, CDKL1, CDKN2B, CDS1, CERS4, CFP, CGAS, CHDH, CHMP4C, CHN2, CHRNA9, CHST11, CIITA, CISH, CKB, CLCN4, CLCN6, CLEC10A, CLEC1A, CLEC2D, CLEC9A, CLIC2, CLNK, CMA1, COL14A1, COL21A1, COL6A1, COL6A5, COL6A6, CORO1A, CORO7, COTL1, CPE, CPVL, CR1, CR2, CRACR2A, CRACR2B, CRAT, CRIP1, CSF1R, CSF2RB, CSF3R, CSK, CST3, CST6, CST7, CTLA4, CTSC, CTSS, CTSW, CXCL10, CXCL11, CXCL9, CXCR3, CXCR4, CXCR6, CYSLTR1, CYSLTR2, CYTIP, CYTL1, DAPK1, DAPK2, DCANP1, DCLRE1B, DDAH1, DDX60, DENND1A, DENND1B, DENND1C, DENND4A, DGAT2, DHCR24, DHRS4, DKK1, DKK3, DMXL2, DOCK10, DOCK2, DOCK8, DOK2, DOK3, DPEP2, DPYD, DRC10, DSE, DSEL, DTX3L, DUSP10, DYNLT2, DZIP1, EBP, EFNB2, EGFLAM, EHBP1L1, ELF4, ELMO1, ELOVL3, ELOVL4, EMILIN2, ENG, ENPP2, EOMES, EPX, ERAP1, ERAP2, ERVMER34-1, ETS1, ETV4, EVA1A, EVI2B, EVL, EXOC3L4, F2RL1, F5, FA2H, FAAH2, FAM117A, FAM78A, FAP, FAR2, FCGR2B, FCHSD2, FCMR, FCRL1, FCRL3, FCRLA, FERMT3, FFAR3, FGD2, FGD3, FGD4, FGFBP1, FGL2, FLG2, FLI1, FLT3LG, FLVCR2, FMNL1, FNBP1, FOXC1, FST, FUT7, FYB1, FZD3, GAB2, GALNT15, GALT, GAN, GAPT, GATA1, GATA2, GBP2, GCSAM, GCSAML, GDF10, GEM, GFI1, GGT6, GIMAP1, GIMAP2, GIMAP4, GIMAP6, GIMAP7, GIMAP8, GIT2, GJB4, GJD3, GK5, GLB1L2, GLB1L3, GLDC, GMIP, GNLY, GPLD1, GPR132, GPR141, GPR171, GPR174, GPR18, GPR34, GPR35, GPR55, GPR68, GPR82, GPSM3, GRAMD1B, GRAMD1C, GRAP2, GRB2, GRHL1, GRK3, GRTP1, GSAP, GSDMD, GSTA4, GUCY1A1, GUCY1B1, GZMA, GZMB, GZMH, GZMK, HCK, HCST, HDAC9, HDC, HEBP2, HHIPL1, HLX, HMGA2, HMGCR, HMGCS1, HOMER2, HOOK1, HP, HPS3, HRH1, HRH4, HSD17B12, HSD17B13, HSD17B6, HSH2D, HVCN1, ICAM1, ICAM3, ICOS, IDI1, IDO1, IFFO1, IFITM1, IFNG, IFRD1, IFT56, IGDCC4, IGFLR1, IKZF1, IKZF3, IL10, IL10RA, IL12RB1, IL13, IL13RA2, IL15, IL15RA, IL17RB, IL18BP, IL18R1, IL21, IL21R, IL27RA, IL2RA, IL2RB, IL2RG, IL4I1, IL6R, IL7R, INPP4A, INPP4B, INPP5D, INSL4, IPCEF1, IRAG2, IRF1, IRF2, IRF4, IRF7, IRF8, IRF9, ITGA4, ITGAL, ITGAX, ITGB2, ITGB7, ITGBL1, ITK, ITPRIPL1, JADE2, JAK2, JAK3, JAKMIP1, JCHAIN, KCNA3, KCNAB2, KIF21B, KLC3, KLF2, KLHL6, KLRB1, KLRC1, KLRD1, KLRG1, KLRK1, KMO, KRT79, LAG3, LAMB1, LAMP3, LAT, LAT2, LAX1, LCP1, LCP2, LDAH, LEP, LFNG, LGALS9, LGI4, LIMD2, LIME1, LIPM, LITAF, LMTK3, LNX1, LRATD1, LRRC8C, LTB, LY75, LYL1, LYN, MAFB, MAFF, MAGI2, MAL2, MAN1A1, MAN1C1, MAP1S, MAP3K14, MAP4K1, MARCHF1, MBOAT2, MC5R, MCTP1, MECR, MED12L, MEIOB, MEOX1, MFAP5, MFSD12, MGAT3, MGLL, MLKL, MMP12, MMP25, MMP9, MOB3A, MPEG1, MRC1, MS4A1, MSMO1, MTMR11, MTMR7, MTUS1, MVB12B, MYD88, MYEOV, MYO1G, MZB1, N4BP1, NAAA, NABP1, NAGA, NALCN, NAV3, NBN, NCF1, NCF2, NCR1, NDP, NEBL, NECTIN4, NFAM1, NFE2, NFKB2, NFKBID, NFKBIE, NHERF1, NHLRC3, NINJ1, NIPAL1, NKG7, NKX1-2, NLRC3, NLRC5, NMT2, NOL4L, NPR3, NR1H3, NRG4, NRROS, NSG1, NTM, NTNG1, NTRK1, NUB1, NUDT11, NUP210, OXER1, P2RY10, P2RY11, P2RY12, P2RY13, P2RY14, P4HA3, PANK1, PARP12, PARP14, PARP15, PARP8, PARVG, PDCD1, PDCD1LG2, PDGFB, PDIA5, PDZK1, PEG10, PHEX, PID1, PIK3CD, PIK3R5, PIK3R6, PIM2, PIMREG, PIP5K1C, PITPNM1, PLA2G2D, PLA2G4C, PLA2R1, PLAAT4, PLAC8, PLCB2, PLCG2, PLD4, PLEKHO1, PLVAP, PLXND1, PNLIPRP1, PNLIPRP3, PNPLA5, POU2AF1, POU2F2, PPEF1, PPFIA4, PPM1J, PPM1M, PPP1R18, PPP1R9B, PRAM1, PREX1, PRF1, PRKCB, PRKCD, PRKCQ, PRSS57, PSAPL1, PSD4, PSMB10, PSMB8, PSMB9, PSME1, PTAFR, PTGIR, PTHLH, PTPN1, PTPN22, PTPN5, PTPN6, PTPN7, PTPRC, PTPRCAP, PTPRE, PTX3, PVRIG, PYHIN1, RAB37, RAB44, RAC2, RAMP1, RAMP3, RAP1GAP2, RAPGEF1, RARA, RASA4B, RASAL3, RASGRP1, RASGRP2, RASGRP4, RASSF2, RASSF4, RASSF5, RCSD1, RDH11, RDH12, RELN, RFTN1, RGL1, RGS19, RGS9, RHOF, RHOG, RHOH, RILPL2, RIN3, RIPOR2, RNASEL, RND3, RNF128, RNF19B, RNF213, RPP40, RPS6KA6, RTL5, RTP4, RUNX3, S1PR1, S1PR4, SAMD3, SAMSN1, SASH3, SC5D, SCAND3, SCARF1, SCD, SCIMP, SCML4, SDC3, SDR16C5, SECTM1, SELL, SELP, SELPLG, SEMA4A, SEMA4D, SEPTIN1, SEPTIN6, SERPINA1, SERPINB10, SERPINB12, SERPINB7, SERPINB9, SERPING1, SERTAD4, SFMBT2, SFRP1, SH2B2, SH2B3, SH2D1A, SH2D1B, SH2D2A, SH2D3C, SH3TC2, SIGLEC6, SIPA1, SIT1, SKAP1, SLA, SLA2, SLAMF1, SLAMF6, SLAMF7, SLAMF8, SLC12A7, SLC1A3, SLC25A48, SLC27A2, SLC2A6, SLC38A12, SLC43A2, SLC46A3, SLC8A1, SLCO2B1, SLFN12L, SMAP2, SMPDL3A, SNX20, SOAT1, SOCS1, SORL1, SP110, SP140, SPI1, SPN, SPNS2, SPOCK2, SPRY2, SPTLC3, SQLE, SRGN, SRPX2, SSH2, SST, ST3GAL1, ST6GAL1, STAP1, STARD8, STAT2, STAT4, STAT5B, STK10, SUCNR1, SUSD1, SYBU, SYK, SYNGR2, SYNJ1, SYTL5, TAF4B, TAFA1, TAGAP, TAP1, TAP2, TAPBP, TAPBPL, TARM1, TBC1D10C, TBX21, TBXAS1, TCEAL7, TESPA1, TGM2, THEMIS, THSD4, TIGIT, TLR10, TLR6, TM4SF19, TM7SF2, TMC6, TMC8, TMEM120A, TMEM156, TMEM17, TMEM176A, TMEM176B, TMEM35A, TMEM37, TMEM45A, TMSB15A, TNFAIP2, TNFAIP8, TNFRSF14, TNFRSF18, TNFRSF1B, TNFRSF25, TNFRSF4, TNFRSF6B, TNFRSF8, TNFSF11, TNFSF13, TNFSF13B, TNFSF14, TNIK, TOR2A, TOX, TRAF1, TRAF3IP3, TRANK1, TREML2, TRERF1, TRIM2, TRIM9, TRPV2, TSPAN32, TSPAN33, TSPAN6, TSPOAP1, TTYH2, TTYH3, TUFT1, TXK, TYRO3, UBA7, UBASH3A, UBD, UBE2L6, UNC13D, UPK1B, USP44, VAMP5, VASP, VEPH1, VILL, VIT, VOPP1, VSTM1, VWA3B, VWF, WARS1, WAS, WDFY4, WIPF1, WNT2, XCL1, XCR1, XG, XK, XKRX, ZBP1, ZBTB32, ZBTB46, ZC3H12D, ZFP28, ZHX2, ZNF267, ZNF366, ZNF502, ZNF672, ZNF831, ZNF850, ZNFX1, ZRSR2, ZYX

Column: mmc1.xlsx-D03_vs_CTL_Day59-D03_vs_CTL_Day59
Genes (162): ACSS1, ACTA2, ADGRE3, ADGRG5, ADORA2A, AGAP2, AKNA, ALOX15, ARHGAP25, ARHGAP45, ATP2A3, BANK1, BATF3, BTLA, C1QC, CARD11, CARMIL2, CBFA2T3, CCDC183, CCL17, CCL5, CCR3, CCR4, CD19, CD2, CD200R1L, CD247, CD28, CD38, CD3D, CD3E, CD5, CD74, CD79B, CD84, CD8A, CD96, CFP, CHN2, CISH, CLEC2D, COL6A5, COL6A6, CR1, CSF2RB, CTLA4, CTSC, CXCR3, DENND1C, ENPP2, EOMES, EPX, EVI2B, EVL, F5, FCMR, FCRL1, FCRLA, GAPT, GFI1, GLB1L3, GNLY, GPR174, GPSM3, GRAMD1B, GRAMD1C, GRAP2, GRK6, GZMB, GZMK, HSD17B6, HVCN1, ICOS, IKZF1, IKZF3, IL20RA, IL2RA, IL2RB, IL2RG, IL4I1, ITK, JAK3, JCHAIN, KIF21B, KLRC1, KLRK1, LAMP3, LAT, LIMD2, LTB, LY9, MAP1S, MFSD12, MMP25, MS4A1, MZB1, NIBAN3, NKG7, NLRC3, NR1H3, NRROS, NUP210, OXER1, P2RY10, PARP11, PID1, PIK3CD, PLD4, POSTN, PRF1, PTPN22, PTPN7, PTPRCAP, PYHIN1, RAB44, RAC2, RAMP1, RASAL3, RASGRP2, RASSF2, RASSF5, RHOF, RHOH, RIPOR2, RPP25, RUNX3, S1PR4, SDC3, SEL1L3, SELL, SELPLG, SEMA4A, SEPTIN1, SERPINB9, SH2D1A, SIT1, SLA2, SLAMF1, SLAMF6, SLC43A2, SLC5A9, SMAP2, SNTB1, SPN, SPTLC3, ST3GAL1, ST6GAL1, STAP1, STARD8, STAT4, SUCNR1, SUSD1, TBC1D10C, THEMIS, TLR10, TMC8, TMEM156, TNIK, TRAF3IP3, TREML2, TSPOAP1, ZNF423

Column: mmc1.xlsx-D10_vs_CTL_Day59-D10_vs_CTL_Day59
Genes (148): ABCA12, ACSS1, ADAMTS6, ADCY4, ADGRG5, AHSP, AKNA, ALOX15, ARHGAP17, ATP2A3, BANK1, BNIPL, C1QC, CA4, CARMIL2, CBFA2T3, CCL17, CCL5, CCND1, CCR3, CCR4, CD2, CD200R1L, CD28, CD3D, CD5, CD52, CD79B, CD84, CD96, CFP, CHN2, CISH, CKB, COL6A5, COL6A6, CR1, CR2, CRACR2A, CTLA4, DCLK3, DKK1, ELOVL4, EMP1, ENPP2, EPX, EVA1A, EVL, F5, FCMR, FCRL1, FFAR3, FGD3, FST, GAPT, GATA1, GATA2, GPER1, GPR171, GPR174, GRAMD1B, GRAP2, GUCY1A1, HAPLN3, HDAC9, HECTD2, HMGA2, HVCN1, IFFO1, IKZF1, IKZF3, IL13, IL2RA, IL2RB, IL2RG, ITK, KIF21B, KLHDC8B, LAG3, LAMB1, LAMP3, LAT, LIMD2, LTB, MMP25, MPP3, MS4A1, MYLIP, NAT9, NLRC3, NR1H3, NRROS, NSG1, NUP210, P2RY10, P2RY14, PER3, PID1, PIK3CD, PIK3R6, PLA2G2D, PLCB2, PNLIPRP3, POSTN, PTPN22, PTPN7, PTPRCAP, RAB30, RAB37, RAB44, RAMP1, RASGRF2, RASSF2, RASSF5, RDH12, RFLNB, RIPOR2, RUNX3, SDC3, SEMA4A, SEPTIN1, SLA2, SLAMF6, SLC1A3, SLC29A3, SLC43A2, SLC46A3, SORL1, SPOCK2, SUCNR1, TAF4B, TAL1, TBC1D10C, TIPE3, TMC8, TMEM176A, TMEM176B, TMPRSS7, TNNI3K, TRAF3IP3, TRNP1, TSPAN6, TSPOAP1, UCK2, VSTM1, WDFY4, ZNF423, ZNF831
